Gene lists read by software from the paper's tables and supplementary files (Rummagene). Names were converted to human gene symbols, whatever the organism studied; row order is not kept.

Genes (13): GAPDH TNF MMP7 BLOC1S3 IL17RD IL17RE IL17RB EGR1 CP IL17RC IL17RA TRAF3IP2 RGS1
Column: jvi.00813-26-s0004.xlsx-Table_S1-Table_S1_Oligonucleotide_primers_used_for_RT-qPCR_and_EBV_DNA_qPCR_assays

Paper: PMC13712830
